Paper: PMC11848601
Gene lists read by software from the paper's tables and supplementary files (Rummagene). Names were converted to human gene symbols, whatever the organism studied; row order is not kept.

Column: ADVS-12-2411602-s001.docx-0-Gene
Genes (6): IL6, IL17B, IL17C, IL17A, IL10, IL17F
